Source: Rummagene, which extracts columns of genes from supplementary tables. Genes are given as human symbols even where the study used another organism, and not in the table's order.

Genes (13): PHLDB2 STPG2 EMCN CCDC27 KIR3DL3 ICAM3 BCL9 KLHL28 TEX48 PLCXD2 COMMD8 EMSY TARBP1
Column: 1672-9145-2025-57-8-1281.nxml--Gene

Paper: PMC12368523
